Gene lists read by software from the paper's tables and supplementary files (Rummagene). Names were converted to human gene symbols, whatever the organism studied; row order is not kept.

Genes (5): B2M, SDHA, FOXO3, ACTB, CXCR5
Column: 251_2025_1371_MOESM1_ESM.docx-1-Target

Paper: PMC11794378
